Paper: PMC11297001
Source: Rummagene, which extracts columns of genes from supplementary tables. Genes are given as human symbols even where the study used another organism, and not in the table's order.

Column: 12672_2024_Article_1216.nxml-Table_1-Gene
Genes (17): NTRK2, ACADL, UCN, HSPA1A, GDF15, CYP19A1, GSTM1, RYR2, ALOX12, DAPK1, MAPK12, NOL3, STK25, NGF, HBA2, GSR, SERPINA1
